Paper: PMC11458179
Gene lists read by software from the paper's tables and supplementary files (Rummagene). Names were converted to human gene symbols, whatever the organism studied; row order is not kept.

Column: elife-91313-supp1.xlsx-Supplementary_File_1a-Supplementary_File_1a_List_of_the_BMP_target_genes_used_for_the_heatmaps_shown_in_Figure_1B_and_Figure_1-figure_supplement_B
Genes (186): HJV WNT5A GDF15 USP9Y GATA4 PELO SMURF1 BMPR2 ADAMTS12 SMAD3 GDF6 SPART SMAD1 SULF1 SLC39A5 TOB1 SOX4 HIPK2 BGLAP RUNX2 ACVR2B SP7 MAPK3 ID1 UBE2D1 BMP2 BMPER RGMA UBE2O TWSG1 SMPD3 VWC2 HES5 CHRDL2 TNFAIP6 CHRD SCUBE3 PHOX2B BMP5 HEYL SOX9 ENG VSTM2A ILK SMAD5 PRRX2 RBPMS2 ADAMTS7 BMP15 DLX5 NOTCH1 ZNF8 SMAD4 SMAD6 EGR1 FZD1 DLX3 SKOR1 SFRP5 LEFTY1 SMURF2 DLX1 CREB3L1 DSG4 WNT1 LEMD2 FBN1 GATA5 GPC3 SMAD9 FBXL15 NOG HIVEP1 VWC2L FST COL2A1 BMPR1A SPINT1 FOXD1 TGFB1 MSX2 SFRP2 TCF7 HTRA1 USP1 BAMBI BMP6 ZNF423 HTRA3 KLF10 GATA6 EXT1 BMP4 FSTL1 FKBP8 TGFB3 ATF2 ACVRL1 GDF9 SKOR2 NEO1 SORL1 LEMD3 HEY1 MICOS10-NBL1 GDF7 NODAL GREM2 GDF3 HES1 SOX11 SCX ARK2C LEFTY2 NUMA1 ID3 NBL1 SMAD2 MSX1 FSTL3 TFAP2B PCSK6 GDF5 ELAPOR2 STAT1 SNAI1 TGFB2 HOXA13 DAND5 RBPJ CTDSPL2 MEGF8 KDR GDF2 CCN1 BMPR1B CER1 LRP2 ITGA3 TGFBR3 SMAD7 ACVR2A TMEM100 PPARG SKIL ABL1 JUNB BMP8A LEF1 SOSTDC1 PITX2 GATA3 SACK1G DDX5 TMPRSS6 CHRDL1 HFE BMP7 ID2 USP9X SFRP4 XIAP CDH5 SOST ETV2 SKI DKK1 PPM1A NOTCH2 RGMB BMP10 UBE2D3 ACVR1 SPINT2 TBX20 PDCD4 GDF1 CRIM1 TRIM33 GREM1 SFRP1 CRB2 BMP8B TMEM53 KCP COMP

Column: elife-91313-supp1.xlsx-Supplementary_File_1b-Supplementary_File_1b_Average_BMP_ligand_expression_natural_log_per_sample_in_the_spatial_transcriptomic_dataset_of_DMG_samples
Genes (12): BMP7 BMP8A GDF2 BMP15 GDF7 GDF5 BMP2 BMP8B BMP5 BMP4 BMP10 GDF6
